Paper: PMC9357191 (part 4 of 28)
Source: Rummagene, which extracts columns of genes from supplementary tables. Genes are given as human symbols even where the study used another organism, and not in the table's order.

Column: cir-22-0040_supplementary_tables_s1-s7_suppst1-7.xlsx-Supplementary_Table_S3-Unnamed_24
Caption: Click here for additional data file
Genes (527): PTTG1, ITGA2B, P2RX7, SAMD9, ITGAE, UBE2L6, VPS33A, SEMA4G, SERPINB1, PSAP, S100PBP, ATP8B4, PDE4DIP, BCCIP, TRMT1, DZANK1, HLCS, GZMK, PARP14, LOXL2, BCL2A1, MAFG, CD160, CCR2, TM7SF2, ZCCHC9, TM9SF2, CEP57L1, EID2B, MRPS16, LRRC7, CBR3, KLF15, PPP1CC, PRKCSH, USP18, LPL, PPP1R15A, ITPKC, CXCR3, PSPH, MIS18BP1, ABCC4, EPCIP, AANAT, KLHL15, NNT, VMP1, UQCR10, TC2N, PADI2, DNASE2, CDC45, ANKZF1, SLC23A2, RPL35, KLRG1, DFFA, MIA3, IRF1, LYSMD1, NOG, GNB5, PDPN, MAN1A1, CCR7, LMO2, LRIG1, EIF2B4, TPX2, CTDP1, LMNA, MSANTD3, ADAMTS10, EGR2, SLC39A14, CD36, ENAH, TIMM8B, CCR6, IRF9, ESS2, CFAP418, ANKRD44, MYB, STXBP1, TCIRG1, GABBR1, SMYD3, NACC1, PSG5, MRPL30, EHD1, HID1, PGLS, CD9, NECAP1, KCTD1, RECK, VSTM4, SHE, C1orf21, NUF2, CUEDC2, NAGPA, DNASE1L3, TCTA, KPNA2, PLAGL2, LAG3, DNASE1L2, P2RX3, SYCE2, EVI5, GPM6B, GPR137B, SMOX, H4C11, TRIO, CAPZB, VPS53, MLF1, CD47, EFEMP1, MS4A7, TLK1, GPCPD1, PLXNA3, DMKN, ATP6V1C2, TSPAN6, SFTPB, H3C14, PLBD1, RELN, PCOLCE2, PLEKHS1, MAF, C1QL1, LY6E, SH3BP2, HMGN4, MFSD1, PLOD2, PDK1, RBM4B, CTBP2, BCKDK, ZDHHC5, CSF2, RFLNB, CDK5R1, PEX16, PTPN1, TGIF2, CFTR, TRIP12, DERL2, MX2, CNPY4, TMEM98, SLC35D2, CBR1, C5AR1, HCAR2, PAOX, POU2AF2, MCCC1, DYNC1LI1, REEP3, STYX, KRT76, PRPF19, SLC16A3, LYST, ZNF503, LGALS3, POMP, SRL, CLDN14, GMFG, NTAQ1, ATP8B1, UPF3A, PROZ, SLC4A7, MYBL1, PACS2, GSTO1, RNF149, PRRC1, B3GNT2, HLA-B, B4GALNT4, TREML2, APPL2, ADGRG5, SPATC1L, SRRT, RPS18, MORN2, DMRTC2, MGLL, DUS3L, AIF1, ZBTB20, PKD1, NOA1, EME1, RPLP0, GALNT2, MSRB1, LARP4, ITGB3, IRF2, KLF10, WDR81, TUBB, SRP54, NRP1, PTPN2, GATA3, FAM162A, MRAP2, LAMC1, TNFSF13, FXR2, PSMD1, FGF5, ST8SIA1, CHSY1, ATP6V1A, PCP4, HYPK, RPS6KA1, DIP2A, PARP8, ATP8A2, ADGRG1, RNF144A, PHF14, CYBA, PSMD9, PRKX, ZCRB1, CSNK2A2, MYCN, TPD52L2, WEE1, STAMBPL1, CHN1, RAD23B, GABARAPL1, OBP2B, CYTH1, ASPM, ITIH3, SH3GL1, SCML4, SLC29A3, CLEC4E, NUP107, BUD23, FAM177A1, ENTPD6, PFKFB3, SLC17A6, WARS1, MBTD1, TATDN2, HOOK1, DBI, IL7R, IFI6, ZFP36L2, NOS3, BRD9, REPS2, VASP, SH2D4B, TRAF1, IL27RA, SKAP2, SMARCA5, PCED1B, RBFOX2, TSSC4, SYPL2, ST3GAL2, WDR44, FAM111A, ITGAX, MT-CO2, ZDHHC24, TDRP, MTFR2, BOD1, TNPO2, MYO1B, TMEM39B, PCGF3, H4C8, UBE2F, ZEB2, BICD2, INPP5B, PRPH, USP37, CD180, TRAF3IP2, ACO2, RAPH1, MCOLN2, BCAT1, SCCPDH, TCL1A, SH3GLB1, INPP5A, LCN2, CD1D, CD320, CD244, HSPB1, DNAJC1, RHOT1, RASIP1, COG2, KDM2B, BCR, RGCC, CALHM2, SPATA6, CD3G, CLU, PSMD8, LDAH, FAM76B, HIBCH, SMAD7, TLE2, CCDC12, SMAD1, TAF4, SIX4, PRR27, AKR1C3, FUT7, SLC31A2, RASA3, IL18RAP, TFR2, RPE65, TRAM2, PSMA2, REEP1, PLP2, UQCR11, RSRP1, CDHR1, ITGAD, SEMA4D, ICAM1, C3, IL6R, MLEC, WDR77, ASAP1, BPIFB2, KPTN, MEGF9, SIT1, ASPHD1, AMZ2, TMEM80, EEIG1, COL8A2, CDK17, PRMT2, CREBRF, CAPNS1, PSMA6, JCHAIN, RFX7, LCLAT1, FAM78A, TNS3, RPS12, PXK, COPB2, MTMR10, LPCAT2, KHNYN, LPGAT1, FKBP4, RBCK1, RCAN1, RNPS1, GPI, LCE3B, GAB3, KCNJ8, PHIP, COX17, ACOT7, NCBP1, CPB2, CIP2A, NKIRAS1, ARIH1, TNFRSF1B, SLC25A53, SLC25A15, SLC31A1, LBH, LRRIQ3, SRPK3, ZCCHC18, NEK2, EMP1, SLC25A26, TGIF1, AOAH, TIMD4, POFUT2, ZNF365, SRSF2, SLC39A6, SRP72, ELL, MTHFD1L, ARID3B, LAMC3, LRFN5, PDCL2, CCL3, SNRPC, RND1, EIF3E, KDM4A, NEFH, BLOC1S3, PRR7, RCC1L, ST8SIA4, ANXA4, YDJC, ASXL1, DSCAM, PHF8, TIMP2, PAFAH2, RFT1, G3BP2, SRSF5, KCNA1, LYPLA1, ITGB8, MNDA, KAT8, ARV1, G2E3, ATP5MG, IKZF3, YTHDF3, EIF4H, GNA15, UTP18, TSPAN13, PLXNC1, NDUFA13, TUT7, ARL4C, FLT3, ADAMTS15, CXCL13, GRAMD2B, REPIN1, CRAMP1, ATP6AP1, CWH43, CREBBP, SNX10, ADGRG3, CD5L, DPP6, EPHA1, SLC75A1, PNN, ANO5, PRKCD, PRCC, TET3, HCK, LPAR6, RGS10, PRDM5, IFIH1, EEF2, IL4R, KLF7, CEP76, MAGED1, NPM1, PHC2, FAS, PLEKHM2, SAMD9L, MCM8, OR51B6, SEMA5A, CUX1, TMEM204, HASPIN, ALG14, PKMYT1, ITGA6, AGPAT5, ATOH8, LAMA5, ADAMTS3, SSH1, GPR132, CRTAP, RANBP1, AP2S1, CNTN3, RAP1GDS1

Column: cir-22-0040_supplementary_tables_s1-s7_suppst1-7.xlsx-Supplementary_Table_S3-Unnamed_25
Caption: Click here for additional data file
Genes (537): ACSL1, CCR1, ALDOA, RAPGEF6, SUPT5H, IER3, ENOPH1, TOX, SPRYD4, RRAGD, IQGAP2, CCND3, MMGT1, KIF22, CDS2, WNK1, SCARB1, DGKH, LRRN4, C3, E2F3, GFOD1, SURF4, RHBDF1, ZNF606, PLXND1, AP3S1, PTDSS1, PGM2, BCL2L14, UBE2L3, SERPINA3, SIT1, CD58, CENPM, CD74, PCK2, COMMD3, TMEM209, STMN1, WNT1, DSTN, KCNQ1, LDAF1, RAB24, NELFCD, IL3RA, ACVR1B, LMAN2L, MYO15B, FRAT1, CD209, AOPEP, TNFRSF13B, CTSC, OAS3, NOMO1, CPNE5, DYNLL1, MRPL38, RGPD6, GZMK, SLFN11, NRCAM, ITM2B, NNT, CYSLTR1, WDR45B, SLC30A4, INSM1, FHL2, RPL12, SNRPA1, ST6GAL1, ASB2, PRR13, ALYREF, ELAC2, RPRD1B, GCSH, STT3A, COQ8A, DIAPH3, NMT1, DNAJC10, S1PR1, IL1R1, NDFIP1, RNF145, TPTE, CERT1, MYG1, CNGA2, DENND2A, PHF21A, GBP2, ATP6V0D2, GPLD1, LRP6, RAD21, GOLIM4, RPL37A, ZFAND2A, PDCD11, GYG1, CD34, TTK, AGPAT4, ZBTB39, GLUL, SNX10, DENND4C, PBLD, PRF1, KRTAP26-1, TRAPPC8, BLK, MMP10, FABP1, VPS35, SLC43A1, SRF, CD109, OBI1, ATXN1L, SNAP47, TNFRSF18, HIRA, CCR2, GNPDA1, STOML1, ME3, RPA2, TIAM2, DST, ADRM1, AK8, CCT5, FERRY3, AVL9, RUVBL2, FOXO4, RAD51, TMPO, RGL1, SERINC3, IL18RAP, AKTIP, CD55, CSK, TBC1D4, ACTA2, ZCCHC13, SEMA6C, FANCA, SERINC4, TRAPPC10, IFNAR1, MEF2D, TRIR, TNK2, KRAS, STARD4, SMC3, BAZ1A, ARL8B, LILRB5, USP28, SPNS1, ARRB1, TCF7, ZFX, NUSAP1, CELF3, PROZ, CAMKV, LHCGR, FERMT2, SPRR1A, NSA2, ZDHHC17, TLR6, CCT2, MKI67, PLXDC2, KLK8, SLC9B2, ACAT2, KPNA3, ZNF708, MET, XIAP, KNL1, FLYWCH1, SNX21, HRAS, DDX39A, TAF5L, CASK, POLR2D, ASL, MKNK1, PTCD3, CDC25C, GRK3, PISD, EVL, URB1, RASAL3, ZBTB18, ARSB, MXI1, PLCG1, MBP, TRAF2, SLC25A10, PCDHB11, SSNA1, HSDL2, ELL2, RPS27A, BBLN, AP3M2, MCFD2, ANXA4, CRTAP, ITPKB, LGALS9, WDR7, DTX3L, TNFSF14, PRKCD, HPRT1, ADA, HRH1, MYL6, FHIP2A, CPSF4, FHOD3, NDUFA2, PALLD, MAN1A1, LY75, PANX1, S100A4, FAM20A, SENP7, ZNF337, USP36, CD69, PTP4A2, ELOVL5, SPRTN, BTG3, KANSL2, TINAGL1, DMAC1, ZNF12, IMPG1, H6PD, TFDP2, SEC11C, TNNI1, SUPT7L, DUSP5, STAT1, RHD, ANKH, UBQLN1, HS3ST2, HK2, ATP6V0C, SF3A1, APOA5, SYNRG, MAGED1, MXRA7, PDE2A, RGS14, SAT1, RFTN1, SYNPO, HAVCR1, ZNF880, SKAP2, RNF207, CEP68, PTRH1, RIN2, ETF1, INTS12, ACBD5, DET1, RPL32, NPL, KLHL30, MYO1F, H2BC13, XPNPEP1, DHX58, TCEA3, ZFP36L1, LRP12, HAPSTR1, AXIN2, PFKFB3, MUC19, LRRC3B, KLRC3, RNFT1, CRMP1, CCDC152, PKD1, TMEM179B, MYCL, SMARCAL1, ANKMY2, MCOLN2, YBX1, NBEA, SEMA3C, HERC3, ENTREP3, ARAP1, USP11, NRF1, DNAJB2, ATOSA, LSR, JMJD6, RHOB, PSMA6, VIPR1, MCEE, ASPM, TSPAN8, TRMO, GBP5, SDCBP, SULT2B1, TCF3, CIB1, BTN3A3, SMC2, EIF3I, SNX15, ACVR1, BLVRB, ANKRD28, TPT1, CALCB, UPK2, MELK, WDR13, VCPIP1, TGM1, TBC1D24, VPS53, MXRA8, RPL6, PACRGL, STX2, SPATA33, RNF19A, POLB, PRKG1, CMPK1, NDUFA1, QRFP, CDC42BPB, FGD3, DDHD2, CTSZ, AUTS2, NDRG4, RILPL2, MS4A6A, EEIG1, CDKN1A, CHRNA6, ZBTB46, SPG7, MIS12, STK10, NXT2, LY6E, TSHZ2, CCDC120, CIAPIN1, SLC2A9, RERG, PKP2, CHEK1, DHX34, ITGAL, DSG1, N4BP2L1, ABHD15, POLA1, CIAO2B, CD80, NPC2, LDHA, CEMIP2, CASP4, MCM10, KMT2A, MRPL58, MEP1B, UFSP1, FAHD1, MFSD2A, AS3MT, TBC1D12, DIP2C, DLGAP5, NIPBL, FGR, ADGRD1, PHYHIPL, HELZ2, ACSS2, TRPV6, IMPA2, MYC, PLAC8, ARF6, NANP, SLC50A1, IL10, IGLL1, CD48, MYO5A, KLRK1, PTBP1, SETD6, CYB561A3, TALDO1, TSPOAP1, TUBB, CREB3L2, GPR171, CPLX1, ARL4A, IRF4, PHF23, TXNIP, CRY1, LACTB, MMP7, FAM114A1, CYP4A11, TEX36, CLDN12, RHBDD2, B3GNT2, C9orf72, SPON1, STAT2, MEST, CD1A, COL6A2, RHOA, PSMC4, IFT172, ST6GALNAC2, CHN2, MC5R, SNX12, RAD50, SULT1B1, CHD6, ENTPD1, IFI30, FICD, LY6K, MYOM2, RPL15, TRIM45, NCOA5, TRABD, TET2, HMGN5, SLC14A1, SLC12A4, FLT3LG, MICU3, FAT1, GADD45A, L2HGDH, LYAR, MAK16, FOXB2, HERPUD1, NCOA1, LITAF, CD5, MCL1, PPHLN1, TMEM161B, GABRP, STAB2, CDT1, NUP43, AP4B1, CACUL1, STRIP1, CHN1, PRKCE, LMNTD2, SMO, ARHGAP9, HSPH1, MYH10, KCNC2, ADARB1, STX11, RAB11A, ACAA2, BMP8B, SLC10A1, SLC26A11, GGA2, ZCCHC14, PPIC, CDCA3, PROCR, SVIL, SYT13, FNTB, RPS6KA2, KBTBD11, NAT2, ZC3H12A, SAXO6, TOMM7, SLC6A5

Column: cir-22-0040_supplementary_tables_s1-s7_suppst1-7.xlsx-Supplementary_Table_S3-Unnamed_26
Caption: Click here for additional data file
Genes (526): BRI3BP, NAA35, RIT1, BANF1, HRAS, BFSP1, FNDC5, ZDHHC2, ACTN1, GPR171, NR4A1, PIGH, MBNL3, ARAP1, HTR2B, CD9, SATB1, FOS, ZNF23, AKTIP, EIF3M, CCL22, TUBB, EIF4A2, TCP11L2, SHCBP1, MUC1, CELF3, AUTS2, PPP1R13L, MT-ND4L, HM13, S100A5, SPIB, BBS2, IL15RA, FKBP11, MTOR, POLR2B, TCEANC2, KLF2, FGFR1OP2, CD19, IKZF4, VPS35L, GABBR1, RAB14, PIK3R1, RAB10, ITM2A, RHD, RAC2, ARHGEF37, SLC4A1AP, TGIF1, KRT7, ARGLU1, ARNT, MTCL1, KLRK1, RAPGEF6, GADD45G, TOX, NRAP, LUC7L, TCF20, RRAD, BCL2L14, NEIL1, PRDX6, SNRPB2, PRPF31, GABPA, TMEM123, BCL7B, TIMP2, COX5B, TLR6, ABRAXAS1, TMEM33, FZD4, MRPL4, PHYHD1, OR10J1, ADARB1, MYO19, ELMOD3, PHLDA1, CLEC4E, RAP1GAP2, GIMAP2, ARHGAP35, SV2C, MAL, MTMR14, SELENOW, GABRA1, MAP3K8, MRPL44, CTSS, DTL, PBXIP1, ALAD, TRAF3IP2, KLHDC3, TMIGD1, VPS11, P2RX4, STRA6, RAP1B, NDUFA11, AP1AR, TUBB2B, E2F2, CYP2E1, BIN1, MPEG1, PALM2AKAP2, RCAN3, MGA, COL15A1, CLINT1, CASS4, TNIP2, EPPIN, PPP3CC, LIPA, SOSTDC1, GBP1, STK40, ITGA6, MBOAT1, PIP4K2C, GIPC1, EIF3B, ARHGEF10, ANKH, WARS1, ALG8, CCNE1, RPA3, MAP3K11, IQCN, NMRK1, PI4K2A, RRAGB, PDCD2, ARL4A, PAK4, PCSK4, CEP55, TNNT1, CDK5RAP1, CLPX, ITGAL, RBBP4, BCO2, ACSS1, SLFN12L, DUSP4, LYN, ZC3H13, INPP5A, THUMPD1, CNOT3, MVD, TEX13A, FYB1, MFHAS1, IDO1, BCAP31, RGS10, TCF7L2, SLAMF9, PRKCD, VSIR, ALOX5AP, EPS8L1, SLC2A1, SNX15, STAB1, SLC17A9, MRC1, DESI1, GFOD1, ZBTB22, FGF22, CYFIP1, BOP1, RGS4, CXCR3, EPHX2, GNG8, ENTPD1, ISCU, GHR, ASZ1, CTLA4, RANBP9, CTNNAL1, VAC14, CLVS2, C1orf159, CCDC127, IKZF5, ATCAY, PLPP5, TMEM114, MEOX1, GNA12, OAZ1, NDRG1, STEAP3, ARL2BP, MRPL3, EVA1B, JDP2, PBRM1, UBXN4, MRPL58, PTGIR, DECR1, GJA4, CHFR, IFNG, SNAP47, PHEX, BTG1, RUNX1, ICAM2, PRKAA2, ARSL, IFI16, PLAAT3, ANKS1A, MRPS2, CD109, AK3, AGBL3, ZSCAN16, RPL32, URB2, ITPR2, SFTPB, RNFT1, PTGR2, POSTN, SWT1, DIAPH2, ABHD5, AFP, RPS13, MRPL13, STIL, ADCY4, UBALD2, NUDT17, RPL4, DRC1, RASGRP1, ARRB1, CYP17A1, DHCR7, CXXC1, GK, ETF1, PRSS12, ENG, IL34, TPSG1, MINDY1, FBXO32, UBXN8, AURKB, SCAF4, NECAB3, TRIP10, MSH2, PLEKHB2, HNF1A, PAPOLA, ITPK1, NDUFV3, SESN1, CLN3, POGLUT3, DUSP2, KANSL1, XCL1, ITGB1, TMEM243, CCM2, GOLM2, TRIM25, DUSP11, DTX4, PGAM1, FMNL3, ELOVL5, SIAE, AKAP13, CXCL5, RSPO2, PAFAH2, EGR2, ZNF213, SMAD3, ANKK1, TSNAX, AHI1, MFAP3, LFNG, LPAR3, GMPPB, ISG20L2, CPLANE1, AREG, RFC5, RPS15A, DLG5, GID4, HELLS, LHFPL1, BNIP1, ANLN, YIF1B, KIT, RASL12, SEC11C, NEK7, SLC25A35, RCAN2, ZFAND3, CASP4, CTR9, FGL2, PRAP1, LRRN1, TNFRSF11A, TEX9, MRPS14, STAT4, RNF213, TDRP, GGT1, PKIB, PML, TPRG1L, CENPI, HK2, CUTA, SDF4, PPAN, GNPNAT1, NTPCR, CSTF3, ANXA6, CYP4A22, NR2C1, TREML1, NUDT1, RIGI, UTRN, CD38, TSC22D3, HERC2, CEP89, SPATS2L, GSS, RECK, SLC40A1, AFG3L2, CD27, UBE2E2, ARMC7, PARP12, UNC5CL, FAM177A1, FAS, DMRT2, ELAVL1, MYO16, ST8SIA1, PLXND1, ASAH1, ARID5B, TNNC2, CD4, MAPKAPK3, TSPAN32, RPL18, ADGRG5, PLP2, C1QTNF3, TRPM6, ORC6, MSRB1, ZNF683, TC2N, ZMYM6, ADK, TMEM120B, WFDC2, CAMKK1, NCOA5, RNASE4, CUL3, RTTN, TPST1, SSBP1, TMCC2, SMPDL3B, RTP4, C2orf42, RNASET2, NCALD, NCKAP5L, CCPG1, KRT34, TMEM45B, RSU1, EFNA1, ITPR1, HRC, MOGAT1, METTL24, MACROH2A1, S100A11, ACAA2, IBA57, S1PR5, MPP1, PARP16, CKS1B, CAPN3, NREP, EXD2, RIDA, FRAT1, USP3, SERPINA9, GUCY1A1, SH3BP5, PDE8A, CLP1, KRTCAP3, TMA16, FADS1, RASAL3, CTNNA1, TPI1, CHPT1, OXCT1, CD99L2, PLPP1, TEX264, CLSPN, SH3BGRL2, NTAN1, SMARCC1, SGK1, CAMKV, IKBKE, MBLAC2, SLC16A5, KIR3DL1, RPAP2, PLEKHA8, TM4SF1, ADORA2A, PMM2, ZFYVE21, CEP68, HLA-DOB, XAF1, ANG, RDH16, OCRL, ENPP2, ARF6, SHANK1, MAN1A1, JMJD1C, ATG101, RAB4B, POU2AF1, NSMCE2, FCER1G, PPIC, PPIF, FADS3, IFITM10, LTAP1, SLFNL1, STING1, TRIAP1, HOOK3, TEK, P2RX7, ELL2, OSBPL9, AIG1, MYOF, SOCS2, LYST, CCNB2, NFIC, EIF2AK3, HAVCR2, ZBTB34, SHKBP1, RPL36A, PIK3IP1, ZBTB24, CASP6, NUP42, SPATS2, TNS1, PRR9, EPSTI1, SRGAP1, SWSAP1, STK25, POU1F1, HSP90AB1, FCGBP

Column: cir-22-0040_supplementary_tables_s1-s7_suppst1-7.xlsx-Supplementary_Table_S3-Unnamed_27
Caption: Click here for additional data file
Genes (528): FRAT2, VMA22, TGDS, NR2C1, TOMM7, RIPOR2, IRF4, KLRG1, DTX1, GPR34, GPRASP2, SLAIN1, GRB2, APOD, GLUL, SLC15A3, HNRNPH3, KCTD14, PKD1, PWWP2B, LHCGR, STT3A, HHAT, COX6B2, STK4, CD244, VPS9D1, PDE2A, ASB12, BCL7B, HEY1, RASGRF1, MAPK1, JAK1, EGFL7, DAXX, SPPL2B, LYPD6B, TSPAN3, SARAF, DDIT4, CA7, ZBTB20, TBC1D2, KCNN4, SULT1B1, WNT10A, DNAJA4, IFI27, PPID, RECK, UQCRH, RBMS2, MEST, NCKIPSD, SRPK3, CCR5, AGO4, SLFN5, PCSK9, RAP1GAP2, P2RX4, XCL1, AKAP17A, KAT2A, ATP7A, GPR153, BUB3, SLFN11, CACNA2D1, PDLIM1, KLRK1, TNFRSF1B, CHCHD2, LPCAT2, CYP1B1, EEF1G, SIDT1, NCEH1, ZBTB18, ARL6IP6, METRN, CCNF, PTPN6, NR6A1, IFNAR2, CDT1, LGALS1, MAB21L1, GABRE, CD6, RPL3, MDH1, F2RL2, PDCL3, SPEN, SMIM14, TOP3A, EPS8, SMAD7, ATP6V1E2, TRAF7, MYCL, DNAL4, PCSK5, OGN, METTL1, KTN1, ZFP36L2, KNSTRN, ORC6, UBASH3B, CCT6A, UGT8, PIGV, S100A10, SSX2IP, CLEC4D, PGM1, FRMD6, FAM20B, CYB5R5, SON, GZMB, TAF13, RTBDN, LSP1, PIGH, NF2, TMEM126A, NFKBIE, HOOK1, IFI30, RTN4IP1, NFYB, L1CAM, VCPIP1, TES, NEK7, MYH9, CHCHD7, TOP2A, ZBED6, GGA2, FXYD5, OAF, KLF6, RGS3, MDFIC, LIMK2, NKX2-1, PSMB8, YTHDC2, MAP3K4, SLC39A14, TOB1, RUNDC3A, CENPN, STAT5A, TLR7, HDAC7, WARS1, WDR46, FCGR2B, DVL1, HPGD, SLC30A3, DAPK2, LRWD1, IVD, ABHD17A, PDC, IFI27L2, ICAM1, POLR2I, USP18, LBH, SELENOW, CCDC27, ALAD, HIPK1, RBM44, FOXL1, UPF3B, PHLDA1, PRPF3, TSC22D1, CEMIP2, PRKAA2, COL18A1, HIRIP3, ARID3B, REEP3, HROB, GOSR2, HDC, PDE8A, PHKA1, MID1IP1, GRK6, TREML2, FGD5, PTPN11, MAPK13, DMRT1, ATP1B1, GPATCH2, RBPMS2, CD81, REEP5, MGAT4B, MAPRE2, KLHL12, HOXD10, FAM177A1, RPS14, AXL, MPHOSPH10, PIK3CD, IL4R, COX7B2, BLTP2, CDCA8, IMMT, CRTAM, ABCC5, KLF1, CD48, UQCC6, GEMIN4, DTD2, ATXN7L1, SLC31A2, FSTL1, CDC25C, TDRKH, ROBO3, ZDHHC16, ST6GALNAC2, FLOT2, UBE2S, UBR3, MANF, ECHDC2, PDK1, ARL8A, RAB3B, FBXO3, SRRD, SUB1, ERCC6L2, CASS4, CIB1, CTSH, RAB1B, ANXA2, BMF, GALK1, ADNP2, SPINK2, RAB33B, LAT2, PHTF2, SETX, EIF2B3, PIMREG, AGFG1, CTSD, NUP85, CNR2, NEK1, VOPP1, NCKAP5L, ZNF679, RGS2, ANTXR2, CEACAM8, PIP5K1B, F11R, TMEM208, F2R, C3AR1, TWF2, ABHD8, COX4I1, ZNF510, SFI1, CIAO1, TMEM252, ANKRD55, LSM10, RAB33A, SLAMF7, ELAVL4, ICA1L, CCNE2, RIPOR1, VILL, SUGT1, FAM3C, ATP1A3, NUDT21, IGDCC4, GEMIN6, DARS1, TP53BP2, FRMD4B, GPR183, MTMR1, KIF23, DPYSL4, PARP12, ZBTB43, IFT25, STX16, ALDH16A1, ZHX1, RPS3A, DNAJC15, CDCA4, C14orf180, FASLG, IRF7, SDK2, FAM167A, GRAMD2B, TFCP2, PPP3CC, LARS1, CD68, MTHFD1L, ARMCX3, LRP12, LGSN, CNRIP1, FGFR2, CREM, HEXB, POP1, EHD4, CSAD, HMX3, PLSCR1, ERVMER34-1, ZFP62, BANP, MOSPD3, PDZD8, KDM2B, PIK3IP1, ARL2BP, CD79A, GPRASP1, NR1D2, IMPG1, MAPK14, RASSF4, CFAP68, DEDD2, HMGCR, POTEH, ANKRD30B, TOR1B, MACIR, PLCB3, MUSTN1, CDKN2C, PTGDR, LAIR1, SLC66A1, EEF1A2, RSU1, STK40, PCTP, ISCU, SNX2, MUTYH, STK39, ITGAM, DGCR8, RGS18, ZBP1, NDUFS7, GNPNAT1, MED10, APBA3, ARHGAP5, CFLAR, SPRYD4, SSH2, POLE, TTC21B, CXCL5, RNF138, RPL39L, CCNY, SYCP2, TMBIM6, HINT3, RAMP1, TMEM259, WRN, SPAST, SUMO2, SNAPC1, PMS1, SNTG1, GSTT1, PTPRS, ABCF1, RGR, CDCA5, HGF, MCL1, FGL2, C16orf86, RRBP1, SCLY, UQCC3, MDH2, NXF1, MKI67, FYRD1, FUBP3, SRCIN1, ENOPH1, CHD1, NELFCD, LCK, RHOH, ISG20, SYT6, PLK2, SEC22B, GZMM, METAP1, FUT7, NREP, CDC34, TMEM63A, FA2H, PROZ, TTC9C, PDIA4, TRMT1, LGALSL, MLEC, NUDT19, SACK1G, TEF, NCOA3, PIAS2, CXCR5, C15orf40, SCAF8, MED21, KRTCAP2, ETS1, BID, KHNYN, FUT2, ZNF740, ANKH, MRPS2, TESPA1, TSPAN32, IFITM2, CENPW, TIMP1, ABHD14A, TNFAIP3, RASGRP1, IDO2, AEBP1, EPHA1, ADGRG3, GTF2A2, NETO2, MLF2, LIME1, PAK4, CIC, POLR3H, ITGB8, BRD3, POMC, LYST, WDHD1, GPATCH4, PALM, CLTCL1, CCDC12, METTL3, KLRC2, TMEM107, EPSTI1, AGXT, GALNT10, RNF220, EVL, CD74, CLSTN2, SOX15, OGT, ZNF536, EYA2, VAV2, EEF1B2, STRA6, RALGAPA1, CCL5, PDCD1, OXR1, STX12, NBN, FBXO6, WDR45, TNFAIP8, GUCA1B, ARRDC2, AGPAT2, ZBTB35, HYOU1, IRAK2, RNF114, HYCC1, GCNT1, IL38

Column: cir-22-0040_supplementary_tables_s1-s7_suppst1-7.xlsx-Supplementary_Table_S3-Unnamed_28
Caption: Click here for additional data file
Genes (525): MIA, CFH, BLZF1, SLC1A4, ESYT1, OTUD1, IFIT1, MOGS, GPR83, PI4KB, HMGN2, CLTB, ADA, LRBA, TRIM25, ZSCAN22, RPS15A, ADAM10, USP29, PPP1R16A, ZCCHC7, ESF1, APPL2, DIAPH2, AP1G2, H2AX, FCGR2B, HCAR1, SLC30A4, XDH, IL10RB, RHBDD2, SMARCA2, PLOD2, RACGAP1, TRPC4, SYNJ2BP, KAZALD1, HAUS5, CCDC25, THY1, SLC39A14, NBEAL2, CDKN2B, ZNF516, EFNB3, OXT, TOX2, TRAFD1, KPNA3, PJA1, SLC50A1, PHLDA1, COL6A2, RIPK3, CD96, KRT7, STMN1, CYP4V2, MYO3A, AP4B1, STAT5B, RNF14, SON, ISG20, GSAP, GLCE, MYH9, SERPINB7, AMER1, RBPJ, WEE2, ARPC3, TUG1, C1orf54, TPRKB, ORMDL3, PSMG2, ITGAE, AZI2, TPST2, MED13L, CRYBG3, LPIN2, FCHSD2, CDIPT, GOT1L1, SPINT2, HBS1L, LHPP, NFYA, MED30, DKK4, GSG1L, WASHC3, CRYGC, DENND3, PPIC, VPS52, SRXN1, ECHS1, CANT1, CDO1, SNX13, SSBP1, CYRIA, ASPHD2, CYC1, SELENOI, SGPP2, ETS1, ICAM1, GFI1, RRS1, UTS2B, HINT2, CLOCK, RAB11A, FBXO24, MIER3, CAPZB, LYZL4, CENPU, WEE1, DHX37, PCSK7, NAA35, SHFL, PLEK, RPL13A, UBA3, CASP8, RFTN1, DDB2, APOL3, SLC6A6, ADAM12, ELOVL6, SNTB1, ITGB1, MADD, TNFRSF18, TNIP1, P2RY13, RPS26, GAB3, NDFIP1, FOXO1, TAMALIN, SIX6, GSPT2, IFIT2, PKDREJ, TIPARP, GDPD5, HDGFL1, NDUFB5, SLC26A11, TADA2A, F2R, ABLIM1, PDLIM2, SMDT1, PRRC1, SLC25A26, PPIF, USP34, HVCN1, PSME1, POGZ, GZMM, IL4I1, GJB6, RORA, WNT5A, CD74, SNTB2, CSTF2T, NR1D2, IL6R, CASP7, MX2, FAM20A, ANGPTL4, ABHD2, MROH1, RASGRP1, ENOPH1, GEM, RXFP2, STRC, NQO1, POU2F1, MAP4K4, SLC44A4, ID4, LYPLA2, SIRT2, CDK18, PRF1, UROC1, LTBR, KCNMB1, CD244, EPS15L1, FBL, MX1, PLEKHA1, KCNJ16, PAPOLG, PSMG3, ZFP36, RPA2, TNFRSF1A, MAFF, ABCD1, SPINT3, H3-3B, GPM6A, XTBD1, MT4, APBA1, ZDHHC16, AKAP3, BCL9, KMT2C, PLCB1, TMEM134, ASRGL1, DPP3, RCN2, HCRTR2, LRRC8C, S100PBP, SLC44A2, RFLNB, ZNF358, DET1, CHST15, MGAM, TCF7, IRF8, LAT2, NUCB2, TLE5, GM2A, NAGPA, SAA1, FBXW7, TNFSF14, STK39, INSL6, ABI3, PLA2G5, SEC61A2, FOSB, MAP1S, CCDC137, LARP7, ZSCAN26, SIDT1, EPCAM, NFYB, ATP5F1B, P4HA1, KLRG1, CD151, CKLF, PDCD2L, HLA-DMB, YBX3, SFRP5, LCK, KDSR, CLEC4E, NMUR1, MAGED1, CHD3, ST6GAL1, UBE2M, DIAPH3, MICAL1, PPP3CA, DYNLT3, ADCY5, MPHOSPH9, P2RY12, SCAI, DHX9, NISCH, AIFM1, PLAGL1, MAP3K19, SLC6A12, THSD7B, TAS1R1, ATP6V1B2, C6orf62, OSBPL8, CLIP2, VAMP2, DNPEP, PSMD12, APBA3, ARHGEF18, NCF1, SPDYE1, IDI1, POP4, TMEM138, UCHL3, CHRNA7, NIPSNAP2, LDAH, SDK2, N4BP2L1, CFAP52, PRKCE, SETBP1, TCEAL3, PLS3, TRAK2, ITGB4, ADNP2, SSPN, DGKA, EHD1, RMDN3, OR2C3, HS2ST1, GLUD1, ITGAX, OST4, ZMYND11, DHCR7, RDH12, ZFP62, USP16, ZNF174, TSC22D1, DENND2A, IL16, ITM2A, GABARAPL1, RPLP0, BEND6, NDST3, NR2E1, H1-3, SGK1, TRAF2, CYB561D2, TYROBP, BBX, FRMD4B, ADAMTSL4, KIF13A, EARS2, DKK3, JAML, ACAP2, RGS2, PTPRA, ZNF207, DHX29, VPS35L, S100A11, TAMM41, GPA33, CXCR6, KIF4A, ZBTB12, MCM8, SVEP1, FOXO4, NLRP3, SLC8B1, METTL2B, ZZEF1, FN1, RPL37A, CILK1, PCNA, BSDC1, RTP4, BRAP, LCLAT1, SLC16A6, ABCA3, RGS14, NEK3, HK2, ZKSCAN8, VEPH1, PRNP, TXNDC11, LDLRAP1, BMAL1, TGDS, AAK1, AVL9, AHI1, MCOLN2, SMARCD2, TUBA1B, UQCRQ, NBAS, BCL11B, TEX9, CDC34, RPL41, ATP1B3, CSE1L, RAP2A, USP8, KLHL24, MYADM, COTL1, ETV5, BTG2, NOL7, IFNG, PI4KA, PCLAF, RNF34, AQP3, CCL5, DDI1, PLXNA3, IL6ST, DSTN, TGIF1, ADSS1, SRPK2, RIGI, HAVCR1, SAPCD2, GZMB, CTSB, PRPH, RPL30, FRRS1, SYPL1, SPATA31C2, ANXA11, SBNO2, TLR3, PINK1, PRAG1, CDK19, HASPIN, PHGDH, UBAC2, KLF3, ADH5, INPP4B, INTS7, TIAM2, POLE3, ANAPC11, RNF213, FZD6, DNAJB14, ARHGEF19, HERC6, MYL12B, CNOT12, SELL, ZNF251, CRMP1, GPD1, COQ10B, RERE, CHIC2, CYP3A4, GPR171, SGPL1, ASB4, ZNF821, KIF13B, FTH1, CD7, EDEM2, PSRC1, VMP1, CD300C, ADH4, FGF11, RAP2B, CPPED1, ETS2, NEDD4, IDH2, PDP1, WWP1, TTYH2, CERCAM, ZAN, RAB19, ATOH1, GBP5, NCF2, SURF4, MAPRE2, HMMR, PSME2, OGA, WNT10B, HNRNPL, PLXND1, DNAAF2, ZNF692, ANXA2, CCNG1, TERF2IP, GPATCH3, WDFY1, MACROH2A2, SGCD, ALMS1, IL2RG, SGO1, UBE2B, SFTPB, UNC119B

Column: cir-22-0040_supplementary_tables_s1-s7_suppst1-7.xlsx-Supplementary_Table_S3-Unnamed_29
Caption: Click here for additional data file
Genes (528): BCL6, SLC22A17, PPFIBP2, HLA-DQA1, ITM2A, CNST, CD3E, EXPH5, SMN1, MTFR2, ELAVL4, RGS1, SF3A3, EGR2, TTYH2, GTSE1, RPL27, EDAR, KCNJ11, LIPA, SIDT1, WDR3, PANX1, SLC38A3, HERC6, AACS, TAGLN2, BUD13, MYO1G, GPRIN3, PRDM9, NOXO1, COQ9, CDKN1B, ATP8B2, SUCLG2, AP1B1, SIRPG, LCN2, SLC25A12, SORBS3, ABHD8, HLA-A, DOC2A, C19orf33, COMMD10, NCBP1, TRA2B, SLC16A3, UBE3D, LNX2, PAK1, BATF3, OAS1, ITFG1, DTNBP1, IER5, MC4R, DNAJB9, CAPG, SNX2, A1CF, TSC22D2, RAB8A, GPM6B, IDH3A, SELL, ASCL3, MCRS1, AMIGO1, PNCK, CACYBP, TET2, GABARAPL1, FOSL2, MRPL30, DCAF4, SPTY2D1, SNAP25, CCDC152, CXCL10, SLC30A9, MYPOP, RB1CC1, TEX29, SLC25A38, U2AF2, HAUS5, PRSS12, CAPN2, USP10, FANCD2, GPR183, CTBP2, ADAMTS10, UROC1, PDIA3, DYNLT3, KRAS, MTIF3, LOXL3, SDCBP, TXNDC5, STARD10, CD82, PLD3, TRAF1, PDCD1, TPRG1, LMNB1, BANF1, HHEX, ANAPC11, PGS1, SPSB1, DEDD2, GBGT1, ZNF738, RNASE6, PLP2, ENGASE, PIWIL2, ATP1B1, MYL11, MS4A6A, EFNA1, PKP4, DBNDD2, PTGS1, PLVAP, SETD4, GCSH, CCNG2, ONECUT1, CLEC5A, MUCL3, THOC3, TTC36, RGS10, RASSF6, ARMCX2, HDAC7, ICAM2, DNTT, RERE, ITGAX, CLTCL1, TTC38, SMIM20, ISM1, LIN54, NUAK1, NRL, EHD4, PRKCE, DNPH1, ACTMAP, UNKL, SMAD7, PEX14, KLRK1, DDX60, CACNA2D4, HAVCR2, MYBL1, SRSF6, ZNF43, TAF12, ZNF280C, ZNF512, CDIP1, LAT2, NKTR, NRROS, HM13, RFLNB, LYSMD2, IFT27, SLC25A15, IFI30, RERG, ZNF821, OLR1, MT2A, MBNL2, RPA1, GPHN, SLC7A7, RCBTB2, HAP1, LEMD3, TRIM59, TMEM245, RPS28, ARRB1, RGS3, HPGD, ITPKB, ARHGAP21, PER2, SARAF, CPSF2, DUSP2, PPP1R16B, SIRT3, TMEM131L, GPC4, FXYD2, PIGY, MINDY2, MACO1, NAA15, PARP9, MORN4, MYCBP2, GNAS, ZNF292, HECTD2, HELB, KDM7A, USP30, WNT10B, GPC1, GBP5, RCL1, RBL1, ERP29, CHST5, BIN2, MYO1E, JAGN1, STEAP4, ATM, RNF19A, ABCC5, CFAP68, GSTO1, F7, NOP10, HSPA8, NSF, HSD11B1, BCAP29, NPC2, DDX3X, EXOC1, ASNSD1, SEC14L1, IREB2, TINAG, FOXO3, MRPS15, DOCK9, SEC61A2, CACNA1A, CXCR4, ARIH1, MRPL42, PTGFRN, SLFN13, RPS14, HOXA10, LRTM1, ATF7IP, FYTTD1, RAD50, PNRC1, CTNND1, GZMM, AIMP1, FAM8A1, USF1, SRSF5, CYP11A1, RBCK1, CNOT8, ZNF440, SH3BP2, STYX, IL18R1, LMAN1, STIM2, PLEKHG4, SCD5, VIPAS39, LY75, HNRNPD, NCAPG, FOXP3, PDK1, STK38L, SEC24B, TUBA1A, USP9Y, FEZ2, CANT1, AKT1, ACBD3, FAM117A, CIPC, CASP3, BRIX1, HOXA2, IL15, LRRC4, MBOAT1, CXCR3, CEP85, MESD, KRT3, COL14A1, MED28, THRAP3, RANBP3L, ITPRIPL2, IFI35, NDUFB9, CHRND, PARP11, STAT1, TOX, RPS9, ZSCAN26, MARK3, CDYL, NTRK2, CD40LG, ALG9, HAAO, ANP32E, KIF22, BID, TRAFD1, KRTAP17-1, BMP2K, SNX27, RUNX3, BICRAL, SEC61G, GGH, MAN2A1, MCM4, GALNT2, RPL12, CRKL, NIBAN2, EEF2K, KATNAL1, RHOBTB1, NRCAM, VEGFD, GNA12, QNG1, BZW2, ZCCHC3, COCH, KRTAP26-1, KANSL3, JMJD1C, UTP11, CTNNAL1, SLC16A10, RYBP, RAB5B, CNTNAP1, LSM3, NELL2, VAMP2, UBE2G1, HMG20A, RAPGEFL1, LPIN1, SFMBT2, NGEF, TGFBRAP1, PHF23, B4GALT5, CYP27A1, DEK, ITGB2, TMEM71, RHOQ, DMAC2, NDN, APCDD1, MAFB, AGFG1, ADAM17, EIF2B1, DACH1, SCRN3, DRG1, KIFC1, RSAD2, CNP, ALDH7A1, PRMT9, POMC, IFT38, MINAR2, CTR9, NOB1, FCGR2B, ALG5, TIPIN, NIBAN1, CD22, NDUFB7, NDUFV3, FIGLA, CENPU, SNAI3, PPM1H, PDPK1, IL7R, LAMTOR3, TXNRD3, HES2, CDCA5, IGFALS, ANXA1, DNAJA4, PTGES2, THAP4, GON7, KLF8, EPHX1, FASLG, NKX2-4, ZNF385A, AEBP2, AGRN, ZNF830, DPYSL2, RBPJ, DNER, SSR2, PRKCH, IL1R2, SLC66A3, PMM2, LILRA2, ACP5, DLL1, IER3, SLAMF1, MGAT4A, RAB3IP, NETO2, NPRL3, TIPE2, MT1G, PCSK7, MCTP2, CPD, ATP2B1, ENPP4, TDP1, MAP3K6, CSF2RB, RPL22, TGM2, MUC2, TNNC1, TMEM26, COX5A, AFTPH, GPLD1, UNC5CL, LIMD1, CKS1B, GRAMD2B, NOP58, CCDC157, LIMK2, SLC12A7, CSDC2, ZCRB1, YY1, ZC3H6, TESPA1, EGR1, FAIM2, ARCN1, CR1L, SMC4, PEX3, RNF167, PKIB, ACADVL, CD163, IFT25, CDC34, CASP4, AHR, SLAMF6, STARD3NL, HAUS3, ZWILCH, RPL26, RPS8, CAT, DOK1, TFAP2C, GZMB, ASB3, LOX, AOAH, ZEB2, ST18, TRIM21, YIPF5, SH2B3, PC, RANGRF, AMTN, CD9, CNN3, AKAP5, CRYBB1, DIMT1, JMJD6, IRS1, NPLOC4, PRM3, RXRA, KLRC1, NRK

Column: cir-22-0040_supplementary_tables_s1-s7_suppst1-7.xlsx-Supplementary_Table_S3-Unnamed_30
Caption: Click here for additional data file
Genes (528): NFKBIZ, CDC42BPG, KDM7A, DCTN2, ZNF296, EBP, PI4K2A, C12orf75, TRPC4AP, MYD88, SMPD1, RAP2C, SCMH1, SH3BP2, NLE1, UBE2Q2, CNDP2, PHF6, KDM8, SCAP, PSTPIP2, TIMM8B, ST14, PSTK, USP6NL, PDPK1, GSAP, SLC39A1, SELL, SREBF2, ILDR1, KCTD18, DCBLD1, NHSL2, TPX2, NAA30, PMPCB, PHF21A, NR4A3, PRNP, GNA11, CYB5B, POGLUT1, UIMC1, CAMTA1, RNF24, RMI2, ZFP36L2, PSMD13, UBE3C, AK4, EXOC6, APLP2, TTPA, IL16, ESPN, RAD50, KIF20B, AP1G2, IFITM3, IL7R, GPRASP1, RPS11, PDE12, FAM193B, RFNG, LANCL3, STYX, MAP7, LOC728392, ZDHHC15, NEDD4L, PCMTD1, NAV2, SH3BP5L, ATP6V0E1, TBC1D4, WWP1, BNC2, PLSCR2, EME2, RNASE4, IFI27, ST3GAL1, SNX10, RAD51, EIF3H, IMMT, HES2, ISOC1, LETM2, ELF4, IFIT1, SESN1, PCCB, WASHC1, MGST2, ADRB3, PLD3, MIDEAS, ABI3, DENND1B, COMTD1, LUC7L2, MXD3, PLAAT5, FAM3D, MAGOH, CFD, SOCS4, RNPS1, LDB1, PEBP1, SAMD3, TTC39A, CD40, RUNDC3A, LRRC25, VSIR, MAP4K1, CCDC102A, ZNF134, SMO, ADAM9, RIPOR2, SLC31A1, LITAF, KANSL1L, SPSB1, MGRN1, DHCR7, MS4A1, MED14, AURKB, TENT5A, TMEM50B, THEMIS, ANAPC16, ZNF862, FTSJ1, TRPV2, LPIN2, RPSA, CTH, FUT2, RBM10, TBX21, LRRN3, WNT11, LRIG1, MRPS11, PIP5K1A, STK36, IFI44, APIP, ATP11A, DTX1, TNNT1, IRGQ, NFE2, TAL2, ZFP36, HSD3B1, DENND4C, ITGB2, CNP, PLAC8, CXCR5, RAD51AP1, BTD, RPL36, STAT1, RGS10, EPB41L2, ASPM, HLA-DQA1, PTCD1, SOCS3, AP3S2, RAPGEF4, GABBR1, ETV5, TMEM243, MIS18BP1, PSMD3, EMILIN2, EFHD2, CCDC106, SH2D1A, DPY19L4, DGKH, HAUS4, GP1BB, PFKL, PLPP2, DDIT4, UQCC6, ZC3H12D, PAQR4, TCF20, SDF4, NPC1, BBS10, GRN, UTP14A, DCAF15, PRPF31, MAP3K10, RALGAPA1, HSPB8, PHACTR2, SQLE, ATP1B1, FGF13, F2R, SPAG1, GUK1, SHMT2, PRPF3, MAN2B1, PAFAH2, WDR55, PDE4B, RGS3, GZMB, S100A11, SLC30A7, AHCY, PHF20, HK2, GALC, CHST14, LHX9, MXD1, APOC1, MED9, SLC36A4, LHCGR, UXS1, PARP16, PILRB, ELF2, ZBTB5, KLF4, RUSC2, GPHN, RECK, NCF1, SRPK1, SORL1, MAS1, GAL3ST4, BMX, BCL2L13, DNM2, MECP2, PLEK, ASF1A, RGS1, GRINA, GSTO1, RANBP17, AP1S3, SSH3, ZNF354B, FRMD4B, REXO2, MRPL49, CRIP2, MRPL50, GMCL1, MRPL23, PTP4A3, PIKFYVE, NREP, F7, IREB2, SNAP23, TCF7, C11orf24, HS1BP3, IFIT1B, TIPIN, SLC35E2B, COQ10B, CIP2A, PDXK, SAMD9L, PDCD6, ISYNA1, DHX15, EIF4G2, SPINT2, CCS, NXNL2, IFNG, NFKBIE, NTPCR, KNL1, C1orf21, ANP32E, PIM1, TIGIT, SLC35A5, CNPY3, PPP1CB, INSM1, ZMYM2, WDR62, STK26, SLC30A5, DYRK3, USP1, GNAQ, BLM, FAS, PNLIPRP2, NDST2, IFI30, RPIA, SS18L2, PSMB4, PRADC1, FASLG, AFG3L2, YAP1, ALOX5, FAM120B, NOP2, NOP14, RPS29, RBM14, NQO1, CLDN11, KHDRBS1, GNMT, RHOB, USP49, SLC2A3, CBLL1, PRKCD, IFRD1, DNAJC7, BLK, AK1, STK40, ULBP1, ACTN1, ACAD8, SLC40A1, FBXO21, RNF39, AP4E1, MT1E, PWWP2B, PIK3R6, VCL, RFX1, HSH2D, POLE, SF3B1, LCT, TDRP, INPP5A, IGFBP6, SH3GL1, DSN1, SKIL, GPR45, TSR3, CXCR3, CHEK1, STRA6, HASPIN, PLEKHA6, YIPF1, MPPE1, MYC, YPEL5, SSBP2, MARCKS, AGFG1, OAS3, CRY2, CLDN15, NAPSA, RNF111, ZCCHC14, ZNHIT3, ABL2, DHRS1, PCDHB6, EPS15, PTPRCAP, RCBTB2, SPECC1, ZC3HAV1, GAS6, C2orf72, KLRG1, ARL4A, CRIPTO, SLC25A15, RPL39, RAPGEF5, XPC, ZNF420, ADGRG1, TMEM220, SLC15A3, SPATA6, MYBL1, RSU1, EID2, CD52, EPSTI1, NUP214, DCHS1, KPNA2, RHOQ, CPSF7, VHL, CD83, MPO, SPNS1, SGK1, SAG, MCM7, ZNF655, MNT, LIPA, USP8, PRKAB1, PSMB8, AIF1, CRTAM, ACTG1, CD209, POU6F1, PSME2, UBC, CAP2, PCNX1, TCF7L2, CHN1, JADE2, ATF7IP2, MT-ATP6, SEC22A, ZFP1, SATB1, NEO1, ELOVL7, ACP1, APBA2, CAMK1G, DBI, BRCA1, ITPK1, KCNJ8, FLT1, KIFC1, VMAC, S1PR5, LGMN, TXNIP, HCN2, ATP2B1, INTS13, UNC13D, SLC7A7, ZC3H11A, RPLP1, IRGM, NOXRED1, FAM91A1, HGSNAT, PITX2, S100A13, EVL, RNF213, PRR13, DAZAP1, TCTN3, ADTRP, SLAMF1, RPL37, CCDC18, NDRG2, SERPINB5, GAS2L3, PTGER4, KIF18B, ATP4A, VWA5A, ALG5, ARAF, DMAC1, AGBL4, ODR4, OCM2, PHF1, PLEKHH3, EXOC7, MARCKSL1, CORO7, RC3H2, TUBB2B, TTC28, IFIT3, PGAM1, RSPRY1, CUTA, RAB11FIP1, ENPP5, ITM2A, PLXNC1, E4F1, HECTD3, FITM1, ID3, SON, CWF19L1, EPHB2, TNFRSF11A, AOAH, TBCA, SIPA1L1
